Paper: PMC13784898
Source: Rummagene, which extracts columns of genes from supplementary tables. Genes are given as human symbols even where the study used another organism, and not in the table's order.

Column: CPR-9999-e70305-s001.docx-2-Gene_name
Genes (20): SERPINA1, CD24, CYP1A2, ALB, CYP1A1, SLC10A1, AFP, ASGR1, KRT7, CYP2C8, F7, MGST1, IL6, GAPDH, SOX9, KRT19, UGT2B15, F2, AHR, CYP3A4

Column: CPR-9999-e70305-s001.docx-3-Abbreviation
Genes (10): LPA, KITLG, VEGFA, MBTPS1, FGF2, FGF7, IGF1, IL6, BMP4, TNFSF12
